Paper: PMC9275499
Gene lists read by software from the paper's tables and supplementary files (Rummagene). Names were converted to human gene symbols, whatever the organism studied; row order is not kept.

Column: KCBT_23_2094670.nxml--Gene_name
Caption: DE genes that were previously reported to be related to tumors, as shown in **Table 2**  Ten genes differentially expressed in the microarray selected and verified their expression by RT-qPCRNUPR1CCL2CXCL2E2F2FGF12PTPRUKAL1TFPI2AKAP12KLF9
Genes (10): AKAP12, ANOS1, CCL2, CXCL2, E2F2, FGF12, KLF9, NUPR1, PTPRU, TFPI2
